Paper: PMC8409178
Gene lists read by software from the paper's tables and supplementary files (Rummagene). Names were converted to human gene symbols, whatever the organism studied; row order is not kept.

Column: v1.xml-Table_1-Gene
Genes (8): ARID1B GRM1 LPA MAP3K4 NOX3 PHACTR2 UTRN ZDHHC14
